Paper: PMC8066847
Gene lists read by software from the paper's tables and supplementary files (Rummagene). Names were converted to human gene symbols, whatever the organism studied; row order is not kept.

Column: 12920_2021_Article_964.nxml--Locus_name
Caption: We queried **1**  Positional information of the 11 scleroderma-risk single nucleotide polymorphisms and the associated haplotypesTNFSF4IRF5IRF8CD247IL12RB2STAT4SCHIP1-IL12AATG5TNFAIP3CSKIL12RB1
Genes (10): IRF5, IRF8, STAT4, TNFSF4, ATG5, CSK, IL12RB2, IL12RB1, TNFAIP3, CD247
